Gene lists read by software from the paper's tables and supplementary files (Rummagene). Names were converted to human gene symbols, whatever the organism studied; row order is not kept.

Genes (7): RPS15, RPS13, RPS20, RPS18, RPS19, RPS16, RPS17
Column: CAM4-15-e72365-s001.pdf-1-Unnamed_0

Paper: PMC13680542
